Paper: PMC10290514
Source: Rummagene, which extracts columns of genes from supplementary tables. Genes are given as human symbols even where the study used another organism, and not in the table's order.

Column: vdad065.pdf-5-SERPINF2
Genes (5): C7, KPNA2, SEPTIN3, CD163, POTEI

Column: vdad065.pdf-6-PLOD1CTSCCOL6A2
Genes (8): OGN, APOA4, C9, IQGAP2, PLG, GPNMB, FN1, LAMB1

Column: vdad065.pdf-7-Fluo
Genes (10): NNMT, MCM6, NASP, UGDH, MCM5, ELANE, PCNA, MCM2, BMP1, C5

Column: vdad065.pdf-8-GJA1OPCML
Genes (24): GNAO1, SBF1, SLC4A4, TBL3, CORO2B, SEPTIN4, SYN2, KBTBD11, MAOA, CRYM, SNCG, AQP1, ACSL6, PACSIN1, INA, SIRPA, ALDH1L1, SPTBN2, SLC44A2, TMEM65, BTBD17, SNCA, CADM2, MAP6
